Gene lists read by software from the paper's tables and supplementary files (Rummagene). Names were converted to human gene symbols, whatever the organism studied; row order is not kept.

Genes (64): IFIT3 MX1 EIF2AK2 EPSTI1 USP18 RSAD2 IFIT1 PARP14 ISG15 IFIT2 SP110 STAT1 DDX60 PARP12 LGALS3BP JAK2 C1R PSME1 BST2 MX2 IFIH1 SERPING1 ZNFX1 RIGI TRIM21 ADAR APOL6 PNPT1 STAT2 PSMB8 OAS3 PSMA3 PLSCR1 HLA-A CMPK2 HLA-B SAMD9L IL15RA XAF1 GBP4 CXCL11 WARS1 LY6E LAP3 TAP1 SAMHD1 HERC6 CMTR1 IFITM3 C1S OAS2 IFI44L PSME2 IFI44 MT2A B2M UBE2L6 NMI IRF7 RNF213 IFI35 TNFSF10 IDO1 IFI27
Column: 41467_2020_20139_MOESM8_ESM.xlsx-figure_3_a-LOG2_RPM_1

Genes (15): SFTPA1 MUC7 MUC3A MUC21 MUC22 MUC13 MUC6 MUC5B SFTPC MUC5AC SFTPA2 SFTPB MUC19 MUC17 MUC12
Column: 41467_2020_20139_MOESM8_ESM.xlsx-figure_3_b-LOG2_RPM_1

Genes (18): LGMN FUCA1 ACE2 CD68 BSG TAP1 MMP9 TM4SF19 CD163 CLEC5A TMPRSS2 HS3ST2 HLA-A HLA-B GPNMB CYBB HLA-C B2M
Column: 41467_2020_20139_MOESM8_ESM.xlsx-figure_4_a-Unnamed_1

Genes (14): STAT2 IL6ST CXCR6 STAT1 STAT3 IL22RA1 IL22 JAK3 TYK2 JAK1 IL6 JAK2 IL22RA2 IL6R
Column: 41467_2020_20139_MOESM8_ESM.xlsx-figure_5_a-LOG2_RPM_1

Genes (1590): FYN FH MYCT1 EDN1 POU2AF1 SFRP4 ACVR1B PARP9 EPHA2 ADAM12 PPP2R3A XPA CDC14B CCL3 HK1 CXCR6 CASP3 GDF15 MICA SELL SMC3 PPP3CC ATG5 ARNT2 MAP3K13 TRAF6 ETS2 SHC1 SH2B2 GRB2 PTGER4 MIA CCR1 FAP TBP GPSM3 CFB RUNX1 IL2RB NGFR ATF3 TMPRSS2 ARMH3 KYAT1 COX5B COL4A5 CD6 SLC7A5 TYMS IFNA17 TSPAN7 HNF1A ASL FEN1 APP CD86 PIK3R3 KDR SOX2 GNAS RELB FUT8 IDO1 CEACAM6 CD58 IL34 CAPN2 ILF3 UBA7 FGF14 NDUFA13 H3C10 TNFRSF1B FPR1 CD14 PLA2G4C IGLL1 MDM2 PRKCG BAD ITGA5 CXCL11 FLG APOL6 TNFAIP3 IFNAR2 SPA17 H3C8 CEACAM1 PLA2G2A CLEC4A PVR OAS3 NR3C1 ASCL1 PIAS4 IRAK3 NUPR1 HLA-DQA2 EFNA3 GABPA MLLT3 TNFRSF17 HSD17B8 MCM4 BST2 NDUFA7 GZMK CDH11 TBX21 RFC3 FGF21 API5 NCOR1 CCL15 BATF3 BMP8A E2F4 NDUFA6 IFI16 CD4 IFNAR1 MICB CIC AMBP NDUFB1 DAXX CCND3 PPP2R1A CD1E BNIP3L NTF3 IL1R2 CTAGE1 CXCL10 CTNNB1 CDC25C KRT17 ATG7 GNG12 RASGRF2 WT1 NDUFA1 JUN TNFSF13B LY9 MAP3K8 RPTOR A2M UBC HLA-C GNA11 AXIN1 JAK1 MLF1 KRAS FGF4 STC1 TIRAP TIGIT SH2D1B PMAIP1 INHBB PSMB10 KLRD1 EPM2AIP1 HRAS HSD11B1 CXCL16 BMP4 STK11 EXO1 TERT FUT7 COLEC12 TTK DOCK9 BCL10 TSLP IL20RA SIGIRR NPM1 LGALS9 CD3G GPX4 EBI3 HDAC10 ULBP2 PARP12 CKLF CDK6 AIRE CASP12 CBL CCRL2 CCR5 MRM2 MMP3 NUMBL MSRB2 NFKB2 MAGEC1 CD7 HACD2 FCGR2B ANGPTL4 TCL1B LTB NID2 CCL27 SYT17 ITGAE PYCR3 TPM4 DLL3 PGM2 CLEC7A IRGM HELLS RPL23 RAC1 HLA-DQB1 NUF2 IL3RA SKP1 KIR2DS3 SAA1 SLC2A1 CACNG4 RAF1 IDH2 TNFSF8 LYN KRT6B TBXAS1 NTHL1 LAIR1 MXI1 PVRIG VCAN HOXA9 ITGAX IL11RA CD3D ITGAL C3AR1 CACNA2D1 CMTM4 MMP7 DUSP8 CD38 PIK3CD IL3 ALDOA UTY PTPN11 COL6A6 FGFR1 SPRED1 EFNA1 SLAMF6 RAD21 MS4A4A CCND1 SLAMF7 MAF MAP3K14 BCAT1 RIMKLB JUP G6PD EIF4EBP1 MDC1 ADH1B NFATC3 CASP7 MAP2K6 MED12 CD24 JAG2 ADH1C MUTYH VCAM1 S100A12 FURIN MDM4 TNC MELK ERCC2 NKX3-1 TWF1 PF4 IL5 NLRP3 NFKBIZ FOSL1 RAD51C COL4A4 SFRP2 ATG12 TNFSF12 FLNC CD27 COX6B1 STK11IP IHH FGF3 TIE1 SOD2 LIF SDHA BRD3 MAPK10 IFIT3 SMAD4 NSD3 GTF2H3 SFN NOD1 NLRC5 RASA4 BAP1 EYA1 ITGB4 ATR CXCR5 LILRB2 CBLC TNFRSF1A LRP6 ALCAM PPP3CB OAS2 UBB CMA1 CCNB1 AQP9 CD74 PHGDH ETV1 POLB LCOR SRSF2 CSF1R APH1B CHEK2 LEPR C7 EOMES PRMT8 LTK P4HA2 CD9 CXCR4 FCER2 SELENOK CD70 CDC20 WIF1 F12 SPRY2 FANCL KDM5C DAB2 SNAI1 CD46 TBL1XR1 ASPNAT TAPBP CCR7 NDUFA2 IFI6 PRC1 PLA2G6 MNX1 HSPA2 JAM3 SLC1A5 AURKA CPSF7 HSPA6 AKT3 ALKBH2 WNT10A SGK2 MAD2L2 BCOR ATF1 AXL PRKAR1B NF2 HOPX UQCR11 ELK1 NKX2-1 SKP2 NEIL1 PRKCE IFIH1 MAML2 AREG IL26 IFI35 TGFBR2 CD99 MEFV RAD50 ELANE MYB C1QB XCL2 RAD51 DTX3L CDH1 MYD88 ENDOG IL10RA LAMA5 HLA-F CXCL14 IRF7 EPOR GZMM MCAM PDGFRB FPR2 NR4A1 SF3A1 PLAU WNT6 OPN3 PSPH MAP3K12 TNF RAG1 TPTE FCGR2A FOXA1 DUSP5 CCNA1 PLD1 WRN EIF2AK2 TFE3 NEFL TNFSF18 CREB3L1 B2M MAPK3 CYP4A22 ATOX1 MLH1 TPM1 PALMD S100A7 KIF2C IBSP FANCG HDAC1 CDKN2A ELOB STAT3 FCAR TNFRSF18 FGF5 RAC3 NOTCH1 LTBP1 TRAF3 IL7 CYFIP2 ROBO4 IL18RAP FOXA2 MEN1 LAMB3 PAX8 TACSTD2 ITPK1 ERBB2 RASAL1 VEGFC TCF7 PMEL TP53 APOM TAL1 PECAM1 CXCL5 DLL1 MAP3K5 SERINC5 HAMP FCGRT IRF9 KMT2D PIK3R5 NOD2 EFNA5 FZD4 COMP OLFML2B IL25 TNFSF13 CXXC5 MCM5 CSF2RB IL1A SMO PPL GZMA SFTPD PGF LILRB3 ASXL1 THBD RNF43 RIN1 TLK2 ITGB2 MPL MAVS NRDE2 CDK4 F2RL1 CYLD NANOG TLR5 RPS6KA5 TARP DNMT3A IFNA2 CUL1 NOS1 TSC1 CAMK2B NDC1 H3-5 BRD2 RIPK3 FGF6 RB1 RHOA CD53 SOD1 CACNA2D2 IFI27 JAML SOCS3 LEFTY1 GHR IL1RAP ESR2 RPL7A TMEM163 CR1 UBE2T IL23A BATF NGF IFITM1 SETBP1 HOXA11 SAMSN1 SYK APOA4 ROCK1 SPP1 DDIT3 CHUK PASD1 NFKBIA DTX4 MLPH CDKN1B BCL2 ITGAV PTPRR C5AR1 ITGA8 PSMB9 NDUFA12 FST CACNA1C CARD9 PLA2G4E HK2 CD8B NFIL3 CXADR CCL20 EGR2 LAT FUT5 PPARGC1B WNT3A CD22 ACTA2 IFIT2 NPM2 SOX17 PRDX5 BAX CD19 RAC2 CD28 SPANXB1 IL23R MAPK8IP1 STAT6 MUC4 PLA2G1B NFE2L2 SOST SIRT4 POLR2H HDAC4 TNFRSF10A AKAP1 RIGI LRP5 CD36 CEBPE CCL18 FANCC MAPK14 IRF2 MMRN2 MARCO MAP3K20 CSF3 SIX1 ICOSLG SFTPB SERINC1 IL24 LILRB4 PDGFD CD84 CACNB3 TDO2 RORC CEBPB NTRK1 PFKFB3 PLCG2 PARP4 PML DMBT1 GADD45A MSR1 MAPK11 VEGFD FANCA CD68 PC PLA2G4A TLR6 ICAM4 MSH6 FZD9 SF3B1 SERPINH1 RSAD2 PPP3R2 FGF1 IL33R PRLR BNIP3 MYC FAAP24 CDKN2D FGFR2 TNFRSF8 NFATC2 ACTR3B HLA-DMB PKM IL6R HDAC2 NDUFS7 MRPL19 RRM2 KLRG1 CHIT1 APOC3 ZNF205 TCF7L1 BCL6 COL2A1 LTBR CD79A TREM2 NDUFB7 SLC39A6 AURKB CD209 TBK1 PRL ITGA1 CD163 DNAJC14 TNN FSTL3 PDPN TMEM45B SMAP1 FOXL2 SIGLEC8 IL21R C2 FGF18 MAPKAPK2 FANCF CD48 PCK2 SAMD9 NECTIN1 FASLG F13A1 COL1A1 LAG3 HLA-DQA1 CCR4 LY96 PTTG2 MUC13 MAP2K1 LILRB1 SNCA PYCR1 DUSP10 IL17B IL12B ACVR2A RPS6 IL6ST EHHADH SIGLEC1 DKK2 DIPK2B GATA3 NBN PTTG1 ABL1 RIPK2 ISG15 GPX1 TECR VSIR TFRC FZD8 FGF23 FANCE ITGB3 PIN1 RHOB IRF4 PEBP1 COL4A3 PRUNE1 ISG20 IRS1 ANP32B CD40 ICOS CMTM6 MTF2 ID1 IFNL1 PRKCB CASP1 JAK2 GPI NT5E PPARGC1A CDC25A SBNO2 GPR160 ICAM3 GDF6 CSF1 C3 ZEB1 TRIM21 TLR7 TNFSF14 IRF5 PRKDC DUSP6 UQCR10 MECOM HES1 BLVRA MAPK1 FZD5 CXCR3 TLR1 CXCR2 CD44 PSMD7 NFKB1 TLR2 MST1R DST FUT4 MPO ME2 GUSB CDKN2B KIR2DS2 TTR TICAM2 CCL3L1 PBK COL6A3 CAMP ANXA1 SELPLG MMP1 TFDP1 RAD52 PLA2G10 GPC4 IL6 IL4R UQCRQ PTPN5 E2F1 ENG BIRC3 E2F3 PLCE1 PDGFB RPS6KB1 AFDN ACSF3 PLA2G3 TFEB KRT18 PDCD1 ID2 AQP5 HAS2 FOXO4 SPRY1 PRKAR2A MAPK8IP2 CYP8B1 KRT10 ICAM2 PGC CNOT2 TLX1 RGMB NOTCH3 IRAK4 SMPD3 POLD1 VTCN1 NKD1 ADM CEACAM3 MAGEA12 BBS1 LCN2 SSX1 PRG2 MPPED1 C6 HLA-B TNFRSF10D PMS2 GBP1 IL2RG SERPINB2 ZIC2 IFNA7 ITGB8 PCK1 CD33 PRKACG BMP5 CASP9 PRM1 LTF EIF2B4 CACNA1D MCM7 CREBBP GTF3C1 LILRA5 IL18R1 HERC6 PIK3CA SLC11A1 ID4 TRAF1 IL4 FEZ1 ZEB2 TGFBR1 NOG RPLP0 EWSR1 MAP2K4 HLA-DRB4 HSPB1 TNFRSF12A IRF8 DTX3 SERINC3 CPA3 GADD45G CCL1 NCOR2 ECSIT NFATC1 LY6E OAS1 PDGFRA TMEM140 LAIR2 ATF2 IL7R CACNG1 BMP6 ITGB1 RORA SOX10 LAMP3 ENO1 FGF8 TOP2A KLF4 SYCP1 CREB1 CCL4 PSEN2 TNFRSF14 TLR9 PCNA LAMC3 TGFB3 DPP4 ITGB7 STAT2 TYMP PPBP CTSW PIK3CG CTAG1B ITGA7 NODAL COL5A2 CD2 ITCH TNFAIP6 KRT1 CGAS SRR MAP4K2 TWIST1 LY86 CD34 PDK1 MFGE8 MSH2 FZD1 PLCB4 CLU NOX1 LEFTY2 IRF3 AMH CCL19 NSD2 IL36R STAT5B IL22 ERG PLOD2 IL33 EPCAM PLA1A GAS1 PBX1 WIPF1 HMGB1 CCL11 KAT2B ATM DDB2 FLT1 KMT2C ENTPD1 GLS CD300A MUC5B SPINK5 MR1 PTCH1 COL1A2 MMP9 MEF2C C1R CASP10 IRAK2 DLL4 ICAM5 HHEX SOCS1 TNFRSF11A SOS2 MRC1 FCER1G FGF10 TIAM1 PSMB7 CCL13 MBNL1 TNFRSF10C RIMKLA FUBP1 MRE11 HLA-DOB NKG7 POLR2J IL5RA TSHR CCL21 LILRA4 MS4A6A PPP2CB CALML3 CTSH H3-3A LILRA3 PIK3R1 TP63 PHF6 EGF TRAF7 CD200 ACY1 MASP2 CCL5 VEGFA CASP8 TLR10 HLA-DRB3 APOC2 ATP5F1D EGR1 SMAD3 APOA1 S100A8 TNFRSF11B CD47 ERCC3 DUOX1 FADD BMI1 PUM1 TP73 TGFB1 GPT PPP3CA LRP1 COL3A1 ITGB6 HES5 STING1 HLA-A IFNA1 PRF1 SMARCA4 CXCL2 NRAS SPN CD59 EZH2 SMAD5 IL2RA WNT7A IL10RB ROPN1 MS4A2 ACTB TBC1D10B CSF3R CCL2 PSMB2 NUP107 GZMB UBE2C BIRC7 PSMB5 ADA GNG4 TNFRSF13B RASGRP1 SF3A3 DSP GLI3 SERPING1 ADH6 TNFRSF25 NOS2 FCN1 COL24A1 LFNG GOT1 NTRK2 SLC16A1 CT45A1 NASP CTSG RRAS2 POLD4 IFNL2 MUC1 FZD2 XCR1 CDH5 HDAC5 TNFRSF13C RASGRF1 REN HLA-E TYK2 RASGRP2 RANBP2 BCL6B CLEC14A IER3 MX1 HEY1 PRKACB EPO TPI1 IFT70A SIGLEC5 TRAF2 CD37 CD96 COX4I1 ERCC6 POU5F1 BAMBI PTCRA TNFRSF10B TUBB NDUFB11 FCRL2 CDC14A MUC2 IFNLR1 DGLUCY COXFA4L2 TCF3 TPR SFTPA1 HCK PMCH ZC3H12A CYP4A11 TMUB2 FZD7 FGF22 SPACA3 POU2F2 RRAD TAPBPL SPIB PDZK1IP1 MIF TXK HLA-G CD164 POLR1G ZBTB16 PRDM1 CD207 TNR NDUFA3 APOA2 RBX1 KRT14 GRIN1 CD81 SSX4 CFD SPOP NFAM1 DEPTOR SELE WNT7B MCAT CDKN1A INPP5D KRT19 RUNX1T1 FLT3LG TET2 ESR1 ARID1B DDIT4 TAF3 LRRC32 NAT1 PLA2G4F SLC25A1 RPS27A RNLS CREB3L3 GLUD1 SP1 THY1 CCL8 S100A9 KDM6A POLR2D FGFR4 PRAME HIF1A COL17A1 VEGFB GIMAP4 FGF7 PNOC CACNA1H MAP3K1 TNFRSF9 SIN3A LCP1 PLAUR DUSP2 HOXA10 RELA MTF1 LILRA1 GADD45B MERTK TNFSF15 HLA-DPA1 PDCD1LG2 PYCARD TOLLIP CXCL12 PKP3 MCL1 KRT7 MYCN THEM4 TREM1 INHBA PTPRC PIK3CB EFNA2 NOS3 SMAD2 THBS4 U2AF1 SIRPA TMEFF2 CDH3 FLNA SFXN1 CD55 FBXW7 PTEN FLT3 KRT5 GOT2 GATA2 KLRF1 RFC4 BRD7 KIR3DL2 P4HA1 ABCF1 CD63 ELMO1 MAP2K2 KLRK1 MAGEA4 KIR2DL1 MAGEA1 HHIP BRD4 PURA H2AX YTHDF2 CCL26 TLR8 PGR TGFB2 H3C2 CC2D1B BAIAP3 ITGA2 HLA-DRB5 PIM1 FAM124B REL FZD6 CCL25 RBL2 CST2 C1S PDGFA ETS1 ITGA4 TXNIP GMIP LYZ IDH1 TCL1A IL32 COL11A2 MME DEFB1 AKT2 SERPINA1 TICAM1 OTOA NFATC4 ITGA2B TAP2 PRKAA2 DNMT1 COL27A1 LCK GLI1 SPRY4 PAK3 NCR1 ARID2 GZMH NECTIN2 CRABP2 BCL2L1 ADH1A CCR6 WEE1 IL12RB1 JAG1 MTOR STAT1 SGK1 ETV7 ATG16L1 IL1RN ATG10 ATP5ME CDC7 HDAC6 PIK3R2 NDC80 STAG2 CD276 JUNB GSK3B MMP11 THBS1 PSEN1 PAX3 C4BPA LGALS3 PYCR2 CXCL9 SUV39H2 CD247 CEBPA RET FCGR1A LAMC2 FGF12 PSAT1 HGF SLC16A2 FOS LAMA1 OAT EIF5AL1 CD5 PDGFC HSP90B1 MAPK9 NOTCH2 CTSS MASP1 SOS1 PSMB8 BAGE PAX5 TPSB2 PRKCA CCNO SFTPC MKI67 OASL PSMC4 FBP1 CD69 POLR2A FLNB CARD11 FGF11 LDHB TNKS SREBF1 CACNA1G FGF2 IL27 SERINC2 IL1R1 MAPK8 SETD2 CCR2 MAGEA3 CXCL8 SCGB1A1 HAVCR2 ATP2A2 APOE NDUFB4 MNAT1 LAMA3 FAS CDK2 RYBP NDUFB10 KITLG PTGS2 FN1 HPGD CREB5 CXCL1 AXIN2 SMC1A CDC25B REPS1 STMN1 NDUFA11 SOX11 HLA-DRA BBC3 CR2 CMKLR1 FGFR3 CD83 HDAC11 SHC2 COX6A1 NF1 PLCB1 KLRC2 ATRX TAB1 MUC5AC PPP2R2C GBP4 CES3 NAPSA NDUFB8 OAZ1 JADE1 ROR2 JAK3 STAT4 FCGR3B SRD5A2 KIT CXCL3 C1QBP CTSL SMAD9 CDKN2C TLR4 ZAP70 PLAT CD274 IRAK1 ITGA3 HMGA1 CYBB PRKACA TANK PNMA1 GATA1 ITGA9 LOXL2 ST6GAL1 ITGA6 CFI ASNS WNT3 C1QA PRR5 PPP3R1 FOXJ1 FPR3 DHX58 FOXC1 BCL2A1 HLA-DOA GLUL PGPEP1 C8G OSM PBRM1 HLA-DMA PLK1 RICTOR LAMP1 SLAMF1 CD244 ETV4 IRF1 NR4A3 GIMAP6 TNFSF10 MGMT IFITM2 RUNX3 CNTFR SOCS2 CD1C AKT1 GRB7 ARID1A SNAI2 ABCA3 MIB1 HSPA1A FOLH1 RIPK1 TXN2 CX3CL1 PRKCD GBP2 CD8A CDKN1C NRP1 DUSP1 COL5A1 MAP3K7 TNFSF9 CD80 IFNGR1 EP300 SRP54 IL18 RAB7A ICAM1 FCGR3A KEAP1 NCF4 CLEC5A GNLY EGFR TNFRSF4 MET FOXP3 CSF2 NSD1 TNFSF11 OLR1 HDAC3 RELN CLEC6A ITK TAP1 TLR3 GNAQ CEACAM8 SIRPB2 MFNG ERO1A P2RY13 SMARCB1 PBX3 CENPF CCND2 ASPA ITGAM NDUFS8 CLEC4E
Column: 41467_2020_20139_MOESM8_ESM.xlsx-figure_6_d-Gene

Genes (1669): RPLP0 PRM1 FLNA SLAMF6 RB1 ITGA6 BCOR SIRPB2 CLEC4A SLC25A1 PRKAR1B SERINC3 PKP3 FLNC EIF4EBP1 AKT1 MAPK9 ADA FAM124B CCL15 CX3CR1 HDC ERCC2 S100A9 LAMC2 CACNA1H PPP3CA FGF6 LILRA3 TNFRSF10C ATG5 HLA-A POLR2H CLEC7A PSPH A2M APOM PSMB5 SERPINB5 SBNO2 PGM2 RASGRP1 PSMC4 TSC1 NUF2 NUMBL KBTBD8 UBB ESR1 PTGER4 PPP2R1A CXCL6 CKLF BMP2 FGF14 SERPING1 SOCS1 CTSS JAK2 ELMO1 ITGA7 IL10RB NLRP3 CTNNB1 AIRE JAK3 GNAS CST2 EYA1 RASGRF1 TXN2 PIK3CG ABL1 PVRIG NFE2L2 CD22 NDUFA7 RORA MYC NECTIN2 TMPRSS2 CMA1 LILRA1 FANCE PSMB8 TAPBP MAP3K5 MAPK8IP1 BDNF CD3E PTCRA PKM TNF GDF6 PRMT8 CDC7 PMAIP1 CBL ATF2 CD24 HLA-DPA1 NTF3 LEP CXCL8 IL2RB NFKBIZ IFNA1 FLG FANCG FOXM1 LCOR CCR5 SOST SOX2 SETD2 AQP9 KAT2B ITCH INHBA BAP1 SMC3 SNAI1 WNT6 IL6ST MAP3K1 HLA-B PRKAA2 KRT18 OASL ADH4 NOTCH3 ITGAV HLA-DRB3 IRF4 IL11RA RAD50 ELOB STC1 CDC20 SELPLG COL4A5 ACY1 RRM2 CCR6 PRKCA HIF1A CEBPA GPX1 KLRG1 ADH1A ELANE CD84 ANGPTL4 RELA MMP1 IL2RA ADH1B TNFSF10 IRAK2 KYAT1 KDR HAS2 GPT BMP6 CACNA1G FUT5 ERCC6 RFC4 PDGFB GNAQ LILRB1 MCM4 ATP2A2 SF3A1 RPS6 BCL6 IFNL2 ITGA8 GPSM3 S100A8 KRT1 DAXX THY1 TFRC CCL22 MASP2 ARMH3 IL12RB1 WNT5B IFI35 TCF7 ANXA1 CCR2 SMO CCND3 IFIT2 CXCL1 IL18 COL5A1 PIK3CD CCRL2 IL2RG CDK6 FOS C1S MRM2 TCL1A SERPINB2 MSRB2 CSF2 FOXA1 IFIH1 SAMD9 PURA POLR2J CAPN2 CCL28 CUL1 PRKACG IL20RA LFNG PRC1 NRP1 UBA7 RAC2 SKP2 FCER2 MAGEA1 IL17B UBE2T ESR2 TACSTD2 PLA2G6 KDM6A TGFB3 LILRB3 PMS2 HERC6 COX5B CD46 ABCF1 VEGFB RIPK2 EPCAM DEFB1 PRKCG FZD8 WNT10A LDHB HK2 NDUFB1 CD9 ROBO4 TYMP TPTE NTHL1 TNFRSF13B ETV4 FH PDZK1IP1 TNFSF8 MCAM FGF19 NKD1 ARNT NKX3-1 UTY HMGB1 ITGA1 NTRK2 KIT TLR1 NDUFA1 LTB COX4I1 CTCFL PTTG2 GLI1 SELL STMN1 SP1 PTEN TSPAN7 PFKFB3 NFATC2 CCL26 ARG2 CCL1 TNFSF15 TLX1 CASP8 MUC5AC ENO1 HLA-DMB ALDOA NEFL NDUFB11 CEBPB MAML2 RPS6KB1 GNG12 C1QBP FZD4 CCL17 PLCB4 IGFBP3 NDUFA2 NANOG CCL13 PRKCB MTOR RNF43 IGLL1 SLAMF1 ATG7 IL33 PRKACA WNT7A LAMA5 KRAS PRDM1 SHC4 GAS1 IFI27 CTSL TMEM45B IL6 PCK1 TNFAIP6 COL3A1 SPRY1 NOS1 TBL1XR1 FANCA SIRPA SPP1 AMBP IL1R1 CXCR3 GTF3C1 SETBP1 PLD1 SPRY2 GRB2 TET2 ZAP70 COL1A2 DUSP6 MECOM DNAJC14 COL4A3 SHC3 CNTFR VEGFA CD37 TIAM1 ENTPD1 UBC ERBB2 CYP8B1 COMP FGF5 CD2 SLC1A5 BLNK CEACAM3 MYCN CD244 IL4R IL1RN TLR9 CFP EWSR1 RBL2 HSPA2 F12 JAML SPINK5 ATOX1 HLA-DOA CSF2RB MMRN2 CD44 TNFAIP3 CDC6 TDO2 RAD51 SPACA3 WRN C8B NFATC4 PLA2G4C ATG10 ABCA3 CASP3 KLRB1 MCL1 MME IFNAR2 CCL3 KLF4 TNR POU2AF1 TFEB KEAP1 PHF6 BMP4 MEN1 TECR PDGFRB ACVR1B ETS2 MGMT TXK ADH1C PSEN1 TREM1 JUP CCR1 NKG7 SNCA AXL HLA-DQB1 HDAC1 HMGA1 DIPK2B FGFR4 OAS3 CXCL12 PAK5 NAPSA PALMD CCL23 ENG NDC80 PIM1 CDKN1A EDN1 PRG2 CD96 CD8B JADE1 FOXA2 RAD51C LEPR MMP9 RSAD2 H3C2 CASP1 HLA-E MSH2 FGF8 FPR3 ABCB1 TXNIP NFKB2 CGAS TNN C3 PYCARD EHHADH NF2 COXFA4L2 RUNX1 TLR3 CD1B CD6 SKP1 POLR2A H2AX GZMK EGR2 HPGD CD200 CXCL16 THBS4 DTX3L TRAT1 TICAM2 GOT1 PPL CXXC5 CD1C PDCD1LG2 TNKS TBC1D10B CCNA1 TNFSF13 NDUFA12 ITGB6 CCL14 GBP4 RGMB CD8A CLCF1 PLA2G2A CEACAM6 IL36R VSIR TGFBR1 FGF20 PBRM1 PDCD1 LIF MAGEC1 GDF15 PNMA1 FSTL3 CBLC THBD CNOT2 CD4 NDUFA6 PRKDC AXIN2 IRF9 HLA-C EFNA3 EPO RUNX3 CDH3 CACNG1 NECTIN1 FPR1 DST MRPL19 TCF3 KLRC2 WNT5A PDGFD MAPK1 FGF21 TMUB2 ITGB3 DLL1 NRDE2 CD83 KMT2C FANCF COL24A1 SMARCA4 POLD1 FGF4 THBS1 CACNA1C CYP4A11 DNMT1 MYD88 EPHA2 GADD45G MUTYH NSD2 CLEC4E KRT14 SFTPB MASP1 IL1A INPP5D SIRT4 CD27 HOXA10 ITGB8 BAMBI CR1 ARID2 CXCL5 ADAM12 FLT1 ST6GAL1 BCL2 FN1 PGPEP1 STAT2 ITGB2 MUC1 CCR7 PEBP1 PLA2G4E MRE11 BCL2A1 FZD3 RPL23 CEP55 REL GZMA SYK DDIT4 EGFR ITGAE IL25 ITGB4 TNFSF14 MAP2K1 CASP12 PLCG2 LGALS3 PRKACB CDC14A MX1 GNG7 PTCH1 STAT5B ITGAM GIMAP4 TRAF3 IL17RA DOCK9 IL27 POU5F1 CXADR FBP1 CCND2 IL5 KRT17 CD47 HOPX TNFRSF10A C4BPA NLRC5 FAAP24 GHR CSF1R LBP FURIN GPI HSPB1 IHH OTOA ATG12 NCF4 PDPN TOLLIP H3C8 CDC14B MTF2 GIMAP6 COX6A1 KRT19 FLNB CASP7 SNAI2 E2F3 DNMT3A CD3D LIG4 CD5 PGF ITGA3 SH2B2 OSM NOTCH2 MEF2C NDUFS7 ITGB1 CCL27 LAT LY6E IRF7 CXCR1 HLA-DQA1 CD79A PIK3R2 ZEB2 PLK1 CD68 BATF TMEM163 LTF TNFSF12 VCAM1 IL5RA PIK3R5 TTR PDGFRA FGF17 KLRF1 PTPN11 MAGEB2 CD247 TTK MIF TMEFF2 DSP WNT3 RYBP VEGFC RANBP2 TPI1 TNFRSF11A MCM2 BRD2 STAT6 THEM4 MNAT1 PBX3 CDKN2A SIGLEC8 ARNT2 PMEL OLR1 MAGEC2 TBXAS1 FGF11 FZD9 PKMYT1 UQCR11 PRF1 C1QA BST2 MAGEA3 SSX4 AURKA PIK3R1 DEFB134 HMGN5 IL7 CEACAM8 HLA-F MAP4K2 L1CAM MIA MAPK10 NRAS ASPNAT AMH TCL1B SLC39A6 MCM5 CD38 PARP9 CDH11 IFITM2 B2M FCN1 TGFB1 SHC2 KRT7 MERTK CD164 DDIT3 RPL7A DGLUCY CTAG1B SERPINA1 MLPH NFAM1 REN FGF1 CD48 TOP2A PTPN5 ASXL1 IBSP EIF2B4 CYP19A1 PSMB9 CCL2 FZD5 MTF1 SUV39H2 MCM7 NBN CD58 GABPA PML NR4A1 SAMSN1 CACNB3 CCL19 BAIAP3 FGF3 CXCL3 LAMP1 GZMH MED12 ISG15 FYN ZIC2 GRIN1 IRS1 IFI6 COL4A4 CCNE1 TWF1 U2AF1 TERT CREB1 PBK FCGR2B ARID1B CCL18 SOCS2 BAX H3-5 CEACAM1 NR4A3 FGF23 PCK2 CCL11 SCGB1A1 MELK IFITM1 RASA4 PTPRC TRAF2 RPS6KA5 PPP3R2 CTSG IL1R2 FAS IL3RA ZC3H12A EOMES CCL21 HGF HDAC10 PRKAR2B RAD21 DUSP8 ICAM3 PLA2G1B DLL3 TNFRSF18 IFNA7 NSD3 ADORA2A CD40 MAP3K20 CXCL9 AKT3 DHX58 FZD2 ID2 GBP1 ITGB7 APC LRP6 SDHA JAG1 NUP107 GPR160 CX3CL1 MAP2K6 SMAD3 PLOD2 CD1A IL7R SMAD5 TFDP1 MSH6 HDAC4 CDH2 NOS3 FLT3 FGF10 CD63 GUSB GLI3 OLFML2B CSF3R SMAD9 ASCL1 RHOA LGALS9 SGK1 SPIB RPS27A PIAS4 CD209 BTLA CCL25 FCER1G GATA1 FANCL PYCR2 TPSB2 MAP3K7 SFN EGR1 IFI16 EP300 BID TAPBPL CCL16 WNT7B NDUFB7 HACD2 ATR PLA2G3 HELLS LILRB2 CYFIP2 LOXL2 IGF2R GZMM CACNA2D4 SHC1 RAB7A PPP2R2C YTHDF2 NOD2 NDUFA11 SIGIRR CD274 MNX1 TP53 CACNG4 COL27A1 FUT4 HSD17B8 IRF3 PRDX5 SYT17 S100A7 JAM3 MIB1 PF4 CREBBP IL18RAP IL17RB NPM2 C7 MUC13 ID1 ALK TLR6 IL13 KIR2DS3 IRF8 IFNAR1 SERINC2 IL21R CDKN1C NT5E STAT1 EXO1 GRIN2B IL26 SERPINH1 EZH2 CTSH GRB7 NFKBIA FCGR3B IRF2 HLA-DPB1 GATA3 HDAC11 ISG20 E2F4 ME2 KRT5 PPBP CD79B TLR7 SELENOK IL32 MUC2 SPANXB1 WNT4 NFIL3 ITGAL PLAT TARP PRUNE1 FCGR3A ATP5F1D ALCAM COL2A1 LRP5 IL23R BCAT1 PRR5 SERINC5 APH1B CCL5 BRD3 PAX5 POLR2D MUC4 NGFR RNLS JUNB TNFRSF13C IFNGR1 FCGR2A PIK3R3 CDC25B PSEN2 RASGRP2 BNIP3L MMP11 DSC3 CCL8 SMC1A CFB GNA11 ACSF3 H3-3A GZMB NCR1 COL6A6 MMP7 GRIA3 MICB CDKN2B PLCE1 PLA2G4F BAGE ATG16L1 SFTPD TPR TNFRSF14 SFRP4 PSMB7 XCL1 CMKLR1 MAP2K2 HK1 NOS2 BBS1 POLB GADD45B CD34 H3C10 SPRED1 FZD6 CCL20 APOE ITGAX BLK FST MS4A1 CD69 LILRB4 RIGI PYCR1 DUSP2 POLR1G TGFB2 FEN1 IFT70A MLF1 AXIN1 IDH2 APP IL22 NDUFA3 TRIM21 BMPR1B PUM1 CD300A TAB1 CXCR5 CDK4 PLAU C8A LRRC32 AQP5 PTGS2 PGC BLVRA API5 MAF EFNA5 FGF2 MAPK11 FAP MAP3K14 BTK FCGRT IL12B WIPF1 CALML3 NUPR1 C3AR1 EPOR MYBL2 STK11 BIRC5 ITGA4 SMAD2 AFDN JUN ENDOG KRT10 ASNS CPSF7 ROPN1 IFNA17 CPA3 TBK1 FOLH1 NID2 CARD11 APOL6 SF3B1 CASP9 MSR1 P4HA1 FLT3LG DMBT1 SGK2 DAB2 SF3A3 MAPK8 CD70 ERO1A PSMB10 NDUFS8 DTX1 ASL FGFR3 ITGA5 NCOR1 JAG2 FOXJ1 CD19 CXCL11 REPS1 MDC1 TOX TPM1 PPP3CB HAMP HDAC6 AREG PSMD7 LAMC3 CFI MFNG HLA-DMA TNC IFNL1 E2F5 ETV7 RRAD EIF5AL1 TANK LIFR TSLP ITGA2 SIX1 SFTPA1 MAP2K4 TNFRSF11B CDK2 NR3C1 BAG1 LILRA4 FUT8 WIF1 SOCS3 MAPKAPK2 HDAC5 IL24 ASPG PPP2R3A TFE3 LY86 ULBP2 CD55 TLR5 SPRY4 IFNA2 TNFRSF17 TRAF6 MAP3K13 MFGE8 KMT2D NSD1 FGF18 TNFRSF25 LAIR1 IL6R MS4A4A SAA1 SH2D1B PIK3CA CREB3L3 CENPF EPM2AIP1 P2RY13 MAPK8IP2 TNFRSF12A ETV1 TBP HAVCR2 LRP1 C6 NF1 SLC2A1 NEIL1 HES1 ICAM5 EBI3 PPP2CB SELE FGFR2 BRD4 CAMP GTF2H3 BAD RELN SLAMF7 PYCR3 NOG HSPA1A EFNA1 HHIP MICA CFD IL20RB FGFR1 SOX17 IL1RAP TNFRSF10D LRP2 STK11IP PAX8 IFNLR1 ELK1 CD276 CDH1 KIF2C ROCK1 TP63 SPN APOA2 SERINC1 RIMKLB TRAF1 CCL3L1 CACNA2D1 HSP90B1 PARP12 PPP3R1 FUT7 COX6B1 CREB5 E2F1 TAF3 AKT2 XPA CCR4 HLA-DOB LCK MBL2 TBX21 AURKB FANCC CASP10 CD74 RUNX1T1 CXCL10 IFIT3 MAP3K8 CHUK RIPK1 RBP4 NDUFB4 HLA-G P4HA2 COL17A1 TNFRSF1A PCNA FADD MRC1 F2RL1 MAGEA4 OAZ1 OAS2 PSMB2 RIN1 BCL2L1 RASAL1 PPARGC1B CD180 CAMK2B NFKB1 KLRD1 IL9 SOD1 CSF1 ACVR2A GOT2 PITX2 FOXO4 RHOB HSD11B1 IRAK1 LTBR HNF1A PROM1 ADM TNFSF13B G6PD PECAM1 SLC16A2 CD81 FOXP3 RASGRF2 CSF3 KDM5C LEFTY1 ERG CLEC14A FZD7 RAC1 ICAM1 CACNG6 TSHR FGF12 STAT4 BNIP3 TAP2 TYK2 CYBB PSAT1 OPN3 APOC2 FUBP1 MCAT RAD52 CXCL2 DUSP5 GNLY DLL4 ILF3 TPM4 VTCN1 LAMP3 RAC3 SOS1 EIF2AK2 TLK2 DUOX1 MST1R CACNA2D2 LAIR2 LAMA3 FASLG SRSF2 TNFRSF1B FGF13 APOC3 KITLG KIR2DS2 ITPK1 KIR3DL2 ASPA IL3 HSPA6 FOSL1 SLC11A1 IRAK3 PIN1 ICOSLG C1R ZNF205 ICAM2 SOX10 MBNL1 HEY1 MUC5B DKK1 CIC HRAS CMTM6 OAT OAS1 ANP32B CHEK2 LILRA5 TUBB SFXN1 MPPED1 NASP WNT3A HDAC3 RORC RPTOR ROR2 GMIP NODAL LTA TAP1 BRD7 XCL2 RAG1 IDO1 NTRK1 S100A12 NFATC3 ITK CT45A1 NDUFB8 SFTPC CD53 GLUL LYZ TPO LAMA1 TMEM140 DDB2 C8G ATM MAP3K12 NDUFB10 TNFRSF8 STING1 MR1 FCRL2 KLRK1 IL18R1 ECSIT FEZ1 TAL1 RELB MDM2 TREM2 PLA2G10 GPC4 CLEC6A PDK1 FGF7 PLAUR MAVS CYP4A22 CR2 LAG3 LAMB3 SREBF1 STAT3 WDR76 PGR AR HLA-DRB5 ITGA2B LCP1 PTPRR ETS1 CTSW PLA1A IRAK4 RET GSK3B NFKBIE BIRC3 HHEX STAG2 ICOS BMP5 F13A1 CD207 GNG4 CD7 PRAME C5AR1 PPP3CC TIE1 UQCR10 CD80 MYCT1 SELP SSX1 RIPK3 POU2F2 ADH6 RFC3 CXCL14 ZBTB32 WNT10B SLC7A5 PDGFA ATF3 CD14 ACTA2 CEBPE HES5 NKX2-1 MAPK3 PARP4 PNOC DTX4 GPX4 IL33R SOX9 IRF5 LYN CD59 CD33 TCF7L1 WT1 FZD1 HLA-DRB4 IL10RA ATP5ME APOA1 LEF1 CD36 SOX11 CC2D1B PBX1 COL5A2 CCL4 MAPT LEFTY2 CES3 ICAM4 MPO IL23A IL34 IRGM TLR2 HCK SRD5A2 HDAC2 SFRP1 MET SLC16A1 SMARCB1 BMI1 SOS2 NOD1 WEE1 CMTM4 HOXA9 NCOR2 TNFRSF10B NDC1 CD163 FOXL2 FOXC1 HLA-DRA JAK1 TIRAP LY96 LCN2 DEPTOR APLNR XCR1 SMAD4 C2 SRP54 MARCO ACTB PRKCE CDH5 BIRC7 INHBB ALDOC C1QB TLR4 CD160 IL4 KIR2DL1 UQCRQ GBP2 MAGEA12 PAK3 GATA2 ARID1A EGF HLA-DQA2 SPA17 PRKCD MDM4 PMCH SMPD3 MEFV ITGA9 TP73 PRKAR2A COLEC12 CD28 FGF22 DTX3 SMAP1 UBE2C MKI67 CCNB1 CLU TICAM1 NDUFA13 SIGLEC1 KRT6B BMP8A AKAP1 NGF SRR CXCR4 SIN3A IER3 PRLR CACNA1D MYB SOD2 CHIT1 PTTG1 LY9 PVR NAT1 NPM1 MAPK14 TIGIT TGFBR2 RBX1 LTBP1 TRAF7 PIK3CB MS4A6A IFIT1 VEGFD RRAS2 CDC25C PPARGC1A GADD45A FCGR1A CCNO COL6A3 GLUD1 MPL CD99 CRABP2 CXCL13 PDGFC AKR1C4 DUSP1 ATRX ATF1 RICTOR DPP4 DUSP4 FBXW7 SEMG1 MXI1 SPOP EFNA2 COL1A1 IFNA8 ANKRD28 SFRP2 MS4A2 ZBTB16 CCND1 NOTCH1 APOA4 IRF1 CDKN1B CDC25A IDH1 ERCC3 CREB3L1 CALML6 TYMS DUSP10 VCAN MLH1 TLR10 VHL CYLD PHGDH NFATC1 CD1E CDKN2D LTK RAF1 GLS
Column: 41467_2020_20139_MOESM8_ESM.xlsx-figure_7_a-gene

Genes (15): FSTL1 DST LAMA2 DCN LAMC1 SGCB ABI3BP LGALS1 FBN1 PMP22 CXCL12 IGFBP3 CALD1 FBLN5 TGM2
Column: 41467_2020_20139_MOESM8_ESM.xlsx-Supplementary_figure_3_a-LOG2_RPM_1

Genes (7): SERPING1 C1S C1R FBN1 PECAM1 DUSP6 F3
Column: 41467_2020_20139_MOESM8_ESM.xlsx-Supplementary_figure_3_b-LOG2_RPM_1

Genes (93): MX2 TNFRSF25 TAP1 IL3RA IFIT2 EVI2B FCRL3 TNFSF10 CD40LG HLA-A TRANK1 TNFSF9 BACH2 GZMB CD28 CD79B NECTIN3 TNFSF15 LAIR1 BLK FUCA1 BANK1 CXCR3 GPNMB CD40 CLEC4C TNFSF14 DDX4 NLRP12 KDM6B CD244 LGMN TNFRSF8 PRF1 TNFSF8 ISG20 KLRF1 CD79A LILRA4 GZMA ICOS PLD4 CD27 HVCN1 CYBB TNFRSF18 CD8A LGALS9 CLEC5A BTLA AHR TNFRSF9 GPR146 HAVCR2 TIGIT CD163 TM4SF19 PADI4 TNFRSF4 MX1 B2M IFIT3 TNFSF4 CD68 CD274 LAG3 FCRL1 IRF8 MMP9 MNDA IRF7 SELL CD2 CD58 MEGF9 RALGPS2 HSD17B11 VSIR HS3ST2 TNFSF18 CTLA4 CD70 IFIT1 CD160 SLAMF1 KLRC1 PHEX ICOSLG PTCRA CD226 PDCD1LG2 SELP RSAD2
Column: 41467_2020_20139_MOESM8_ESM.xlsx-Supplementary_figure_4-Unnamed_1

Genes (332): CHMP5 PECAM1 FILIP1L PLS3 ITGA6 AP2M1 TUBA1A TPM3 TNFSF10 C1RL DUSP6 S100A10 CLEC2B S1PR1 GBP1 IFITM1 ROCK2 PRRC2C PARP12 TGFBR2 PDGFRA RSAD2 FAM114A1 APOL1 EZR FKBP15 OSMR NRDC LEPROT SLC30A9 C5orf15 TMEM43 CEP290 NFE2L1 ARHGAP12 DDX60L PLA2G2A HFE SPATS2L PTPRA DKK3 HEG1 LAMC1 PARP9 LGALS1 HERC6 UBE2L6 CST3 AKAP9 IFI44L ITGA1 EEA1 SHISA5 PON2 F3 PTPRM CALCRL FBLN5 TMSB10 LAP3 LRCH2 ARHGAP29 NR2F2 IFI44 MYL12A SGCB HLA-A VPS54 PSMA4 LAMB1 FMO2 TSLIG3A JAK2 RPAP3 SLF2 AOC3 SGCE MYL12B IFITM3 H2AC6 STAG1 COPB1 ATRX ADAR RAB8A TMEM100 DST PNPT1 CTNND1 OTULINL VPS13C CXCL12 PMP22 PODXL IDO1 SAMD9L PIK3R1 HSD11B1 FSTL1 GLUD1 EPB41L2 ATL1 LAMA4 IFI6 ZNFX1 PPFIBP1 EMC2 IGF2 TYMP C1R GIMAP4 KMT2E HNRNPD DIAPH2 TBX4 CHRDL1 FKBP9 MRPL39 RAD50 RAB12 EDN1 USP25 OPTN RGCC TUBB6 VCL FBN1 NT5C3A CRLS1 SAMHD1 CCDC50 ABCF1 AQP1 LARP7 APOL6 MX1 TACSTD2 HMGN4 BST2 SRRM1 OSBPL9 CAST SEPTIN11 WARS1 PHF14 TJP1 WASHC4 TRIM22 PSMD1 TACC1 PSME2 PLAC8 SORT1 ANKRD1 KANK2 PLP2 MCM3 HLA-DRB5 ABCA6 THOC2 ABI3BP CDC27 BDP1 C1S EMC7 CDC5L HLA-C MAP4 TUBB NEDD9 MYCBP2 NKD2 PDAP1 SPARCL1 DNAJC1 NUB1 IGFBP3 IFIT3 NSMCE4A OAS3 CPT1A DTX3L UBR5 MYH10 MFN1 TRIM21 SLFN5 IFI16 ZEB2 CAV2 TPR STAT1 PRKAA1 IFIT5 NHERF2 PRG4 IGFBP7 ERGIC2 NEMF TCEAL4 RNF213 ANO6 NCSTN BTNL9 IFIT2 KLF6 UBE2E1 CAV1 SAMD9 CMPK2 PIK3C2A IRF7 EVI5 LMO7 ITM2B RASSF8 PSMB8 CEP350 NOSTRIN PLSCR1 H1-0 GBP2 STAT2 B2M NFIB GIMAP7 ECE1 PHF11 TNFSF13B ZNF160 XAF1 MT2A PTPRB RIGI LGALS3BP PLBD2 EPSTI1 LY6E ZEB1 PARP14 CKAP5 ERO1A IFI35 IFIH1 PSMA3 OLFML1 DDX60 ISG15 PSME1 ACTN4 SLK UTRN HERC5 TAP1 SLTM PATL1 NMI SKIC3 CCL21 SERPING1 KPNB1 KLF4 SEPTIN10 YEATS2 GBP5 SNX6 STX12 CFL1 PLPP1 TAGLN2 USP18 OAS1 CMTR1 SP110 GBP4 NEXN EIF2AK2 RNF19A EMILIN1 SH3D19 IL15RA ECSCR SCEL EPS15 DNM1L PSIP1 DCAF6 MX2 GOLIM4 DOCK9 ANGPTL1 TUBA1B FHL1 CALD1 PLEKHH2 LAMA2 ANXA2 CLIC1 ATP5PD CCDC102B XRN1 IFIT1 C1orf115 HLA-B NASP DCN MEF2A RIN2 UACA MYL6 SRSF11 CFL2 JCAD TGM2 EFEMP1 CARMIL1 NRP1 BOD1L1 FIBIN PTPRS C1GALT1C1 THRAP3 ATAD1 POGLUT3 EGFL6 CCDC82 ADH1B CXCL11 IFI27 OAS2 MYOF ANXA3
Column: 41467_2020_20139_MOESM6_ESM.xlsx-Sheet_1-UP
Caption: had one lung lobe (LUL) having high expression levels of virus (pink star) and **3**  Supplementary Data 3

Genes (334): C1S APOL6 RAD50 SGCE OTULINL TACSTD2 ECSCR PIK3R1 PLSCR1 IFI27 MEF2A MT2A ADAR MYL12A PTPRA C1GALT1C1 XRN1 PDGFRA IFITM1 OSBPL9 IFI44L F3 CALD1 SLF2 HMGN4 APOL1 ATAD1 NEXN KLF4 IFIT2 FKBP15 MFN1 PLEKHH2 HLA-A WARS1 LAMB1 PRG4 RGCC RPAP3 GBP1 CST3 UBR5 EVI5 DCN SNX6 IGF2 SGCB AP2M1 SEPTIN11 PSMB8 ANO6 PIK3C2A IFITM3 ABI3BP DNAJC1 SAMD9 ADH1B FMO2 DOCK9 ECE1 CLEC2B PRRC2C XAF1 PSMD1 SH3D19 ACTN4 DUSP6 MX2 PARP14 OPTN HNRNPD TUBB6 EPSTI1 NOTCH2NLA BTNL9 BOD1L1 EFEMP1 SAMHD1 NEDD9 KLF6 STAT2 RIN2 UBE2E1 SPATS2L LY6E LAP3 NASP CXCL11 EIF2AK2 SKIC3 KANK2 PSME1 UTRN CCDC82 KMT2E C5orf15 S100A10 GBP4 NFE2L1 IDO1 POGLUT3 SEPTIN10 DIAPH2 TAGLN2 ATRX MYL12B COPB1 CXCL12 IFI16 PATL1 BDP1 RNF213 CKAP5 IFIT5 MYH10 PLBD2 PLS3 EPB41L2 ANXA2 OLFML1 MYL6 NUB1 STAG1 TJP1 SPARCL1 RASSF8 ATL1 ARHGAP29 TRIM22 IFIT1 IL15RA IGFBP3 THOC2 TUBA1B DDX60L EMILIN1 CCDC102B TGFBR2 LGALS3BP TMSB10 ERGIC2 RIGI LRCH2 HEG1 CDC5L PTPRS CPT1A WASHC4 SCEL HSD11B1 AQP1 TMEM100 CCL21 ANXA3 LMO7 PSME2 ABCA6 DST MYCBP2 PSMA3 CRLS1 AOC3 FSTL1 SAMD9L HLA-DRB5 NEMF PARP9 EZR IGFBP7 CMTR1 HERC5 IFI35 STAT1 OAS1 TPM3 USP18 HLA-B ARHGAP12 PSIP1 PSMA4 NHERF2 CHMP5 CEP290 CFL2 GBP2 ZEB1 NMI RAB8A PMP22 PLPP1 GLUD1 ANGPTL1 GBP5 LAMC1 HLA-C PON2 UACA CAV1 EEA1 FKBP9 GIMAP7 CLIC1 ITGA6 TRIM21 ERO1A USP25 FHL1 NRP1 SERPING1 ITM2B SLK FUT1 PARP12 TUBB LEPROT LAMA4 LAMA2 H1-0 PHF11 ZNFX1 NSMCE4A FBN1 ZNF160 CEP350 DKK3 TMEM43 FBLN5 GIMAP4 CALCRL TGM2 DTX3L TSLIG3A ZEB2 CHRDL1 PLAC8 UBE2L6 DNM1L SRRM1 JAK2 PPFIBP1 PRKAA1 S1PR1 ABCF1 TAP1 AKAP9 ATP5PD OAS3 SRSF11 KPNB1 PECAM1 PLA2G2A IFI6 HERC6 PHF14 NR2F2 PODXL MYOF YEATS2 RSAD2 EMC2 VPS54 PDAP1 C1RL RNF19A FIBIN NCSTN TNFSF10 CMPK2 TYMP BST2 TNFSF13B HFE TACC1 RAB12 OSMR DCAF6 VCL TBX4 MAP4 C1R PLP2 ANKRD1 NFIB NKD2 SHISA5 B2M ITGA1 IFIH1 LGALS1 VPS13C CTNND1 CAV2 MRPL39 EDN1 FAM114A1 NRDC ROCK2 CCDC50 CFL1 ISG15 EPS15 MX1 STX12 FILIP1L SLFN5 OAS2 CARMIL1 MCM3 EGFL6 TCEAL4 PTPRM C1orf115 NT5C3A IRF7 H2AC6 SLTM THRAP3 IFI44 EMC7 CDC27 NOSTRIN GOLIM4 PNPT1 LARP7 SP110 SORT1 PTPRB CAST SLC30A9 DDX60 TUBA1A TPR JCAD IFIT3
Column: 41467_2020_20139_MOESM6_ESM.xlsx-Sheet_1-Unnamed_17
Caption: had one lung lobe (LUL) having high expression levels of virus (pink star) and **3**  Supplementary Data 3

Genes (110): MUC2 GBP5 GBP1 COL6A1 ABCA3 SLC34A2 COL6A2 PPL RNF213 ADAR BGN IFIT3 SFTPB FASN MMP2 IFI44L HSPG2 CD163 PKM MUC4 FLT1 COL4A1 CTSL EEF2 ADAMTS1 KRT6A COL1A2 SAMD9L GPX3 SERPING1 PRRC2C MUC5AC SFTPA1 CFH DCN GBP2 TNC COL4A2 GPNMB LAMA2 ADH1B HMOX1 COL6A3 COL1A1 C1R KLF9 PODXL VMP1 SPARC PDK4 FKBP5 LRRK2 FLNA EIF2AK2 IRF1 MX1 APOL1 MMP14 VIM IFI6 OAS3 MRC1 COL5A1 STAB1 LAMC1 RSAD2 PDGFRA LTBP2 VWF MYH9 PRG4 WARS1 TLN1 FBN1 LAMB1 TGFBI CTSD PSAP AEBP1 TMEM100 SFTPC DYNC1H1 C7 CRISPLD2 TTN LRP1 C1S DSP CRNN TGFBR2 CTSB SPRR3 PECAM1 GLUL COL3A1 TGM2 MUC16 KRT5 GBP4 SFTPA2 MUC3A PARP14 MGP KRT13 APOE FN1 C1QB FBLN1 IGFBP4 KRT4
Column: 41467_2020_20139_MOESM5_ESM.xlsx-Sheet_1-Cluster_1_Virus_High
Caption: lobe—LLL, left upper lobe—LUL, right lower lobe—RLL, right middle lobe—RML, right upper lobe—RUL from SARS-CoV-**2**  Supplementary Data 2

Paper: PMC7725958
